Source: Rummagene, which extracts columns of genes from supplementary tables. Genes are given as human symbols even where the study used another organism, and not in the table's order.

Genes (6): NPPB, GAPDH, NPPA, CCN2, CYBB, NOX4
Column: etm-20-04-3709.nxml--Gene
Caption: level normalized against GAPDH mRNA levels. The primers used for qPCR are presented in **Table I**  Primer sequencesANPBNPβ-MHCCollagen ICollagen IIICTGFNOX2NOX4GAPDH

Paper: PMC7444384
